Paper: PMC6920394 (part 2 of 3)
Source: Rummagene, which extracts columns of genes from supplementary tables. Genes are given as human symbols even where the study used another organism, and not in the table's order.

Column: 41467_2019_13650_MOESM4_ESM.xlsx-SuppFig_5_All_markers_donG-Unnamed_6
Caption: Supplementary Data 2
Genes (1411): PXN, FOS, PCBP2, GLRX, RNH1, SLC20A1, PURB, TALDO1, NDUFA6, ABL2, STIP1, MFF, FUS, SEC14L1, NCAPH, HNRNPU, KNSTRN, TPM1, MT-ND2, ZWINT, GAS2L3, CDKN2C, BLCAP, CCDC3, RAB8A, CD151, SYNPO2L, CDK7, CYB5R3, HAS2, ORC6, GLIPR1, MXRA7, RND3, CD9, SGO2, ASPM, MT2A, LAMB2, FOXC2, ACAT2, ESD, UBXN1, LMNB2, ADAMTS5, CYC1, GSTO1, NUF2, GPX4, ATP6V1D, RPA3, HINT1, RPL39L, CDCA8, IGFBP3, ASAH1, NDUFC2, MIS18A, LMNA, SUCLG1, ITGA7, SEC61B, STC1, RPS4X, CTTN, TTC3, GSPT1, RSU1, EMC6, MAP1B, CD59, AP3S1, TRAM2, TBX1, BCAP29, OSTF1, HNRNPA3, MPHOSPH8, HMGA2, RER1, GNAS, RCN1, TNS1, ZEB1, COX7B, TUBB4B, PHB1, NEXN, HSP90AB1, TANK, CBR1, RPS23, COL1A2, NASP, RTRAF, RANBP1, SULF1, DNMT1, HIF1A, ATRAID, SLBP, TMEM123, CCNA2, KIF23, RBX1, UBB, BEX1, SLFN5, PRPF4, MFGE8, UCHL1, POLE3, RBPJ, TRIM28, ARPC5, RPS27L, SPCS3, HSPA9, DUSP1, HAUS1, CD82, ANKRD10, LGALS1, PDIA6, PCNP, CENPK, CMC2, SSB, BRD3, SLC16A3, LRR1, PAFAH1B1, ANXA2, CHCHD10, ABI3BP, SKA3, CTSD, RPS17, USO1, FAM114A1, FLNC, PSMG2, CALM3, TUBA1A, HPRT1, RPSA, CAVIN3, LAMA2, CCDC14, MT1X, SHCBP1, SPTSSA, MPRIP, NAP1L1, UBE2C, SQOR, TMEM14B, SMIM30, CLIC1, PSMB6, EIF4A3, NCAPD2, BUB1B, GOLIM4, HTRA1, UCHL3, SSRP1, CLDN11, SNRPF, PCM1, TUBA1B, CAPZA1, UBE2K, RAD51AP1, MCTS1, PRR13, DSTN, BOD1L1, CCDC80, PBRM1, GLO1, THBS1, BCAT1, ATP5F1C, FBN1, CLSPN, PROCR, CLEC14A, AURKB, SIGMAR1, SERBP1, RPL5, DCTN6, STAT2, RPL24, ARF4, MZT2B, HSPA5, ATOH8, CCDC34, ENPP1, HSPB1, RPS7, CACYBP, TUSC3, CDV3, CTSC, ATG3, RPS6, CKAP5, ELOC, NOP53, TMEM50A, RBM8A, TUBA1C, CDC42EP3, CENPW, RPL11, LIMA1, SELENOT, ATP8B1, SPC25, CENPU, SLC25A37, DRAP1, RPS2, FH, SAT1, RPL6, TRIM55, SPCS1, SON, YBX1, SOX11, RPL22L1, RPL10, STAMBPL1, CCDC25, NUDT15, NAA20, NDUFB6, CSTB, RPS20, HNRNPM, WWTR1, AKR1C3, BTG3, EGR1, TUBB6, TIMP3, SRSF3, ZNF83, CYB5R1, OSTC, TMEM126A, RPS13, ABCC5, SMC1A, RAD21, CMPK1, COL6A3, HMG20B, GREM1, RPLP2, DST, ALDH7A1, RPLP0, COTL1, TFG, TRIM8, RFC1, TMEM263, MPC1, DNTTIP2, ALPL, MZT1, DTYMK, CALM2, NKTR, TIMM10, PLOD1, CCDC88A, TMPO, CDH2, CBX3, HNRNPA2B1, RAB1A, FLOT1, S100A6, KLF5, RPL19, TMSB4X, RACGAP1, TXN, CIAO2B, ATP5MC3, KPNA2, CFL2, HIGD1A, ARPC5L, REXO2, PRKDC, SEC61G, ASF1A, MT-ATP6, H3-3B, SMIM14, SCD, ITM2B, DPH3, COX5A, PLPP5, PCNA, PSMA3, PLK1, ORMDL1, LDHA, NPTX2, CNRIP1, FTH1, ENAH, EMC7, YIF1A, UBE2V2, CORO6, MT-CO2, HIGD2A, ENY2, PSMD7, APOBEC3C, ABCE1, ATP6V0E1, CTNNB1, PRSS23, MAP4, PSMA1, NOP56, GOLGB1, KRT10, CRIM1, GTF2H5, NIBAN2, SERPINE1, ANLN, TIPRL, CKAP2L, GTPBP4, MRPS10, MT-ND1, GTF2A2, YWHAH, CENPF, NDUFB4, UAP1, SUPT16H, ERLEC1, SUGP2, SKIL, GOLGA8A, PTGER4, HSPB8, SNRPD1, DPM1, CCDC18, VPS29, ANXA5, IGFBP4, UBE2G2, MT1E, CCT8, LRRC17, MAP1A, CNIH1, BCCIP, DEPDC1, YIPF5, MIS18BP1, CNN2, EMP3, BTG1, PDCD5, ADD3, DNAJC15, HNRNPD, LENG8, PPP2R5C, DCN, GLRX2, CDK6, MCM7, SERPINH1, EZH2, ACTR3, PDLIM7, FSTL1, ACADVL, LEP, PTGDS, OPTN, CCNL1, FGF5, SRP72, ZMAT3, UQCR10, ZMAT2, SRSF9, CDH15, STMN1, MT-ND6, PTGR1, RPL29, CAV1, KGD4, CREBZF, TRAM1, EEF1E1, TPI1, NID1, KHDRBS1, PSMD1, SUGT1, CCN1, RPS15A, ANXA6, MAD2L1, EPS8, SPDL1, LACTB, PCLAF, COMMD4, RPS21, TMEM59, AKR1C2, JUN, RBMX, DAZAP1, GADD45B, RPS12, H2AX, TNNT2, FADS3, ANKRD1, IGFBP6, KIF5B, REEP3, SRSF7, EIF3E, SPAG5, KDELR2, EIF2S3, LACTB2, MARCKSL1, CLEC11A, SCFD1, IRS2, FN1, MRPS6, NSD2, KIFC1, DDX21, NOLC1, ANTXR2, LAMC1, CENPV, ATP5F1E, ASB5, CDCA3, PTRH2, C12orf75, SMC3, UCK2, PTS, GPSM2, JPT1, TNIP1, RHOC, TIMP2, BTF3, DYNLT1, USP22, RPS25, PLAU, BRIX1, VASN, IQGAP1, EIF1AX, SUN2, RECQL, COL5A2, ZKSCAN1, DCLK1, CCDC85B, ARHGAP11A, FTL, ENG, KLF6, NIFK, PRDX1, HMGB1, RBM39, HAT1, RPS16, NUCB2, ARID5B, ACTN1, MRPL3, TNNI1, MRC2, GEMIN6, PABPC1, DPP4, GNPNAT1, SSBP1, KANK2, RPS4Y1, CST3, TYMS, MT-CYB, RANGAP1, MRPL15, TPM2, COL11A1, TWIST1, VDAC3, HLA-C, MYH9, SELENOW, PRDX6, MRPS18C, UBE2L3, XPO1, GMNN, BRD8, ENDOD1, FKBP11, UBE2N, CAVIN2, DCTPP1, PFDN2, LGALS3, MYO10, MDK, CSNK1E, RSL1D1, LMAN1, CTSA, HNRNPH1, GGNBP2, TM4SF1, MXRA8, LSM6, PSMA5, TAGLN, ALYREF, SRP9, HDGF, MORF4L2, NES, TPT1, SYAP1, GSTP1, IFITM10, SLC39A10, EIF1, RPL35A, POMP, PALLD, KCTD12, CAV2, CENPA, TK1, SNRPG, HHIP, ANP32B, ITGA10, LAMP1, C14orf119, PHLDA3, ERRFI1, FOXM1, VMP1, INSIG1, N4BP2L2, PLPP3, S100A16, MRPL57, PNO1, MMP24OS, RAMP1, SRSF2, PRDX5, CIRBP, NCAPG, MEF2C, CXXC5, ATP1B3, GNL3, MLLT11, COPB1, OCIAD1, MKKS, EIF4EBP1, NDUFAF2, S100A11, TOP2A, RAB13, RPL23, TTK, NOP10, PLOD2, PSMA4, SIX1, CARHSP1, PSAP, ACBD3, HNRNPA0, TOMM7, CHCHD7, ATP5PO, GLRX3, PPDPF, DEK, COA4, LSM3, FABP5, MCM4, CEP78, TSPAN5, EIF6, MT-ND4, TGFBR2, CDC6, DUT, PAK1, KLHL41, MGST1, TIMM21, SRGN, CAMK2N1, DYNLRB1, FUBP1, NFE2L1, FHL1, CEBPD, BLOC1S2, FILIP1L, TNNT1, H2AZ1, MT-CO3, MGLL, SMC4, MYL12A, CHD3, CRYAB, PTTG1IP, DNAJC9, CSE1L, H2AZ2, CCT5, MPC2, CTSB, EBNA1BP2, FBXO5, ARL3, OAT, CENPH, DOK7, PPP2R2A, EIF3I, TMEM35A, EIF4B, MRPL39, RGS4, NBDY, ANKRD28, ANP32E, PIF1, SDF2L1, PSMC2, MSI2, SNX6, MRPL36, SF3B5, BASP1, BUB3, COL8A1, CARD19, RUVBL1, NOP58, TCEAL3, ID1, ARL6IP1, HP1BP3, SRSF5, PSRC1, PTTG1, BOLA3, SH3BGRL3, MCFD2, S100A2, CPM, RPL15, ATP6V1F, ARGLU1, MRPL9, ANPEP, OAZ1, PSMC6, C1QBP, SNRNP70, AKR1C1, TRA2B, PSIP1, UBE2D2, CBX1, S100A13, SMAP2, CCNB2, MARCKS, ID2, EIF5, MELK, CSDE1, WLS, DYNLL1, TRIM72, TFDP1, NACA, SMARCC1, MSRB3, RPS27A, NDUFB10, RBBP6, HMGN3, PSMD11, ADIRF, RBBP7, CCDC59, FAM111A, POLR3K, UQCRC2, PRELID1, SPTBN1, FBL, KDELR1, RHEB, TAF9, COX17, UFD1, CENPN, ABRACL, LRP1, SMC2, DEGS1, HNRNPR, MYO1C, TCEAL8, TOP2B, SFPQ, ARPC3, ACTR2, PARK7, CRLS1, LAMA4, DBI, CAVIN1, REEP5, PPP1R7, SEMA3C, ENO3, CALD1, VIM, TROAP, PEA15, EMC4, COMMD2, DKK1, MAP4K4, PSMD14, GPN3, RPL7A, MRPL35, HMGB2, SLC38A2, RPS14, NHP2, SBDS, HSPB2, NUP37, PPIB, ILF3, RBBP4, ACTC1, CHRNA1, RARRES2, PDHB, NFIB, LTBP1, HMMR, PLEKHO1, UFM1, WDR43, AURKAIP1, NR2F1, AAK1, HERC4, TKT, PXDN, CIP2A, TIMM8B, NAE1, PLD3, CAPG, SNRPC, ZFP36L2, FARSB, C1GALT1C1, CD44, EIF3H, SELENOM, RRAGA, VRK1, GK5, ATP5F1A, ADAM9, RPS8, CCDC86, GTF3C6, HMGN1, ITGBL1, GAS6, RAPSN, NID2, ATRX, SRM, SH3KBP1, CYCS, C1GALT1, TSPO, RAN, CXCL5, DAD1, PPP1R14A, SERPINF1, TUBA4A, APLP2, RASA1, MYOD1, NME1, COPS3, PSMD8, HSPG2, GTSE1, RTL8C, GNL2, BAZ1B, CRLF1, ARHGAP29, MT1A, CBX5, LTBP2, PA2G4, FDPS, SYNPO2, NQO1, LEPROT, GDI2, EXOSC9, NDUFB3, ITGA3, CCN2, MAGOHB, KLHL5, PSMA7, SKA1, IKBIP, USP14, QKI, TXNL4A, DECR1, UQCC2, LDHB, ATP5IF1, UQCRH, ALCAM, MMP2, NEK2, HMGA1, CDH13, CCT2, SF3B1, VDAC1, CISD1, SLF2, HPF1, VSIR, HMGB3, BAG2, MYOG, GAPDH, BIRC5, SERINC1, SQSTM1, HNRNPAB, HELLS, NABP1, HSPD1, OGA, PAICS, ARSJ, HSPB3, HSP90AA1, SRRM2, HSPE1, RARS1, PPP1R14B, SDHD, HNRNPH3, TXNDC15, RGS10, PTX3, H1-10, DKC1, SGCA, TACC3, WSB1, HNRNPDL, PPIA, ECT2, NPM1, SPATS2L, NUTF2, GADD45A, MRTO4, CEP55, IFITM3, SELENOP, CCT3, PSMD12, CDK4, CHPF, TSLIG3A, CNIH4, LMO7, FXR1, RPL8, OS9, MYBPH, LSP1, KDELR3, LPAR1, SFT2D1, ALDH1A1, CCAR1, SPARC, UACA, USP1, PDGFA, STC2, TUBG1, PWP1, ATP2B1, PGF, CALM1, PRC1, UQCR11, TRIP13, SYF2, MYL9, PLEKHA6, CDC25B, GSN, PIMREG, GLRX5, IFT20, CENPM, NDUFA8, MRPL18, ZC3H13, RAD18, PNISR, VEZF1, BZW1, ARHGDIB, SNRPB, PKM, KIF22, TIMP1, LARP6, SEC13, ADAM10, RNASEH2A, CDC20, GGCT, PTPN12, NCAM1, RRAS, MACF1, PDLIM3, FAM216A, NUSAP1, CITED2, UGDH, VCAN, HJURP, KPNB1, S100A10, EXOSC8, RPF2, CNPY2, TUBB2A, MAP1LC3B, COX8A, PBK, NOL7, MRPL51, MYL6, SLTM, SDHB, HMGN2, ERGIC3, ATAD2, LY6K, SHC1, CAST, BANF1, MORF4L1, FEN1, UBA52, RNF7, PTMS, SGO1, RPL32, SQLE, HSD17B10, TFPI, PARP1, GPM6B, MTCH2, UCHL5, ERH, SPC24, PRR11, AOPEP, PRDX4, GNAI2, WEE1, LAMTOR4, RHOBTB3, RPL31, AURKA, CWC15, LSM5, METTL9, ZEB2, CDCA2, RAB11A, ITGB3BP, LRRC59, NUCKS1, PDCD6, PLAT, PNRC1, MYL12B, AREG, EFEMP2, SERPINE2, EEF2, MT-ND4L, ARPC1B, GLUL, SCP2, COL6A2, NOL11, AAMDC, CCT6A, AHNAK, RAB2A, NPR3, MXD3, TIMM17A, SRSF11, LEPR, GNG5, UBALD2, RPS11, PTMA, PPA1, FAM162A, MFAP5, ANKRD11, MRPL22, VAMP5, DDX17, CAPZB, RPL10A, CDK1, CKS1B, TAGLN2, JSRP1, RRM1, GHITM, PSMB3, ARPC2, CYBRD1, GNG11, COPB2, TXNDC9, PDLIM2, LUC7L3, XBP1, MIF, VGLL3, FAU, PFN1, PSMB5, GPATCH4, COL12A1, ANTXR1, SNU13, MAD2L2, RPL30, RUVBL2, CDCA4, COL3A1, SNRPA1, SAP18, H4C3, ACTN4, ARL6IP5, SNRNP40, PDCD10, TOP1, FKBP5, BEX3, SRRM1, RUNX1, UTP11, P4HA1, GLS, MT-ND3, DCBLD2, PCMT1, CRIP2, CSNK1A1, CLIC4, COX7A1, ASPH, SKA2, TNNC1, GRN, TCEAL4, SIVA1, NMT2, TM2D2, CDKN3, DLGAP5, VBP1, MME, HNRNPF, EZR, RRM2, MANF, SF3B2, ETFA, CAPNS1, BRI3, FBLN1, MDH2, BID, GINS2, TUBB, IDI1, PCBP1, SRRT, PSMG1, MBNL1, TCF25, MDH1, ADAMTS1, RPL4, PNRC2, MAT2A, UBE2A, RPN1, SPON2, CALR, KIF14, CENPE, FERMT2, NIP7, GPC1, DSEL, EMC3, TCP1, KIF20A, HNRNPUL1, NDUFA12, FEZ2, VAPA, POSTN, IGFBP7, BUB1, NTM, MYL6B, KIF11, S1PR3, TEX30, ACTB, SDCBP, EXOSC3, WBP11, SNX3, RPL37, KIF4A, NNMT, COA6, DES, AOX1, PHLDA1, HNRNPA1, PLPP1, AKAP12, ANXA1, UBE2T, OST4, COX7A2L, TSC22D3, RPL27, MRPL33, FHL2, RSRP1, NUDCD1, EIF2B2, TRAPPC4, ESCO2, ATP5MC1, ZFP36L1, PBXIP1, S100A4, ATP5MC2, MRPL17, GSTK1, TMEM160, ADARB1, CDK2, SERP1, STRAP, GNG12, IRX3, LMNB1, RPS18, LYAR, KNL1, NUP62, MAGED1, CKB, HMOX1, CD63, GALNT1, XRCC5, TGFBI, BRK1, RFC2, GGH, SLC25A5, MYO1B, POLR2K, BCL2L12, RPS24, NCEH1, TCEAL9, NCAPG2, MGST3, KIF20B, SRP14, ACP1, SF3B6, PLK2, RPA2, PLP2, COL1A1, FGD4, IGF2, NDC80, DDX39A, RPLP1, GRPEL1, DBF4, CDC123, EBPL, PHF19, DDX5, CKS2, CD81, TMEM171, DIMT1, RPS5, FDFT1, TRMT6, ATP5PB, LIMCH1, CCND1, ELL2, DIAPH3, EIF3M, ATP5PF, MCL1, STOML2, PSMB2, ITGA6, EIF4A2, RWDD1, BIN1, PHLDA2, PDIA3, IL6ST, ERGIC2, HLA-A, MT-CO1, FLNA, LTAP1, NOP16, PDZD11, CTNNAL1, RB1CC1, RTN4, FAP, LSM1, NDUFAF4, DCTN3, CAMK2D, PRDX3, SNRPE, SEC31A, APP, ITGB1BP1, CCDC167, AK6, PPM1G, MRPL13, PAK1IP1, SSR3, OLA1, ELN, TNNT3, SET, TFPI2, MRAS, HSPA8, ILF2, CKAP2, NUPR1, RHOA, LGALS3BP, CCNL2, ATP5PD, CAPN2, ADK, EIF2B3, RPL26, TSLP, ACTL6A, MKI67, DERA, HES6, STK17A, NICOL1, DDAH2, IFT25, DCAF13, SRI, TPM4, BIRC2, TPRKB, MSMO1, ERCC1, OLFML3, KIF2C, MTHFD2, CMAS, RPL14, GOLGA4, TMEM167A, SMS, MCM3, MGME1, HLA-E, TPM3, CTSL, LSM8, CCNB1, COMT, STMP1, EPB41L2, ZFAND5, EMP2, DNAJA1, PIGF, SNRPD2, RIOK3, SRSF10, NANS, RFC4, CCT4, TPX2, MRPL47, EIF2S1, KRT7, MT-ND5, ZWILCH

Column: 41467_2019_13650_MOESM4_ESM.xlsx-SuppFig_6_All_markers_donH-Unnamed_6
Caption: Supplementary Data 2
Genes (1718): ARPC5, YIPF5, NNMT, SYNC, ZEB2, RNF115, EIF2S3, ADD3, MSMO1, CNRIP1, ZNF556, CPNE1, TUBG1, CSTB, TPT1, PLA2G12A, VCAN, P3H4, ATP1A2, ITGB3BP, HNRNPH3, CHPF, SNX5, XIRP1, COL3A1, LRRC17, EMC3, SIX1, JPT1, CDCA7L, UBAC2, PALMD, DES, GSTP1, EZH2, DNAJC9, PDLIM2, RNF181, CKAP2L, DTYMK, FUBP1, NQO1, CDK5RAP2, LUC7L, RRAS, AKAP13, RGS10, RBP1, HSPD1, AFAP1L1, LMOD2, CDC45, CSE1L, C1orf198, CRYAB, MAGOHB, TSLP, SSR3, TAF9, ETFB, NENF, CCDC34, CD44, ATP2B1, LRRN1, AKR1C1, WDHD1, HIGD1A, HMGB2, NDUFB2, ARSJ, BRCA1, ATP2A2, TRAF4, BARD1, CYCS, CST3, UBXN4, COPB1, AMIGO2, FKBP11, MYDGF, SRSF6, JSRP1, NAP1L1, SMAP2, TMEM233, IFI27L2, PLIN2, SNTB1, ACTN4, ALDH7A1, AGPAT5, CDCA5, HNRNPAB, SIGMAR1, GUK1, CPEB4, RHOBTB3, ALDH1B1, PDE4DIP, AP2M1, NUDT9, GXYLT2, DHRS7, TOP2B, FABP3, BASP1, SLC7A5, ITGBL1, NUAK1, DNMT1, MYH2, FOSL2, PTS, RNF217, CTHRC1, H2AZ1, AHSA1, ELN, TRIM72, SGO2, CDH13, TTK, NT5E, CYRIB, TCP1, ABCF1, PNRC1, CIP2A, NSD2, DDIT4, COA6, VIM, IRS2, ZBTB18, GNAS, BIN1, SRRM2, MTHFD1, RBMS1, MIS18A, EIF2S1, ABLIM3, SH3KBP1, PHLDA3, CD276, ICMT, PLK1, TNNT2, SLX9, DUSP4, CENPF, ESF1, SPC25, VDAC3, MDN1, SUZ12, RIPOR2, CSDE1, BCAS1, MT-ATP8, TSPAN14, SBDS, SSB, FCHSD2, PREPL, MT2A, TAGLN, FAM114A1, MRPL41, TPP2, SPCS3, PCMT1, SRPK3, ERBB3, H2AX, MSI2, MRPL22, SCRIB, MAP4, HAS2, PRUNE2, HMGA2, SIVA1, LMOD3, INPP4B, EZR, NUCLEOLIN, TFDP2, PAFAH1B1, LRRC59, MAPKAP1, TTC9, ANXA6, HOXB2, CFL1, SRL, CKB, GDF15, RSF1, ARHGAP29, MPC2, RPS8, ZMYND8, TUBA1B, CHTOP, NCBP2, ARPC1A, BCL2L12, MT-ND5, KLC1, MYL12B, CD24, TOMM20, HSPE1, SGTB, RHOC, GPC1, CAVIN1, NAA50, CD151, NUDCD2, SERPINE2, SPARC, CENPV, KLHL30, FGF5, OBSL1, COPZ2, DYRK2, ACTA1, RPS18, ARPC4, CLDN5, CHAF1A, GK5, SRSF5, GALNT7, ELL2, MYOF, NDC80, KDELR3, PLAAT3, PSIP1, PDGFA, ATP5MC1, TBL1XR1, LIMS1, YWHAH, SQOR, CIAO2B, PRDX3, CCNB1, ORC6, SPDL1, TSPAN9, SERPINF1, MKKS, CDKN1A, TRAM1, BCLAF1, RNF10, KNL1, CBX3, MICU1, LMAN1, VGLL3, FBL, APOBEC3C, CD81, POLE4, CHRNA1, JPH1, MAGED1, CENPK, NPM1, HIPK2, NOP16, SKIL, NUSAP1, PTGER4, CLSPN, RAB13, ATP13A3, RPS2, EHD4, SERPINB6, CRIM1, VPS36, DST, SULF1, COTL1, PWP1, SLC25A4, MEF2A, SELENOS, WDR43, TNK2, EBNA1BP2, CCDC3, BTG2, PDHB, TSPAN7, DDX39A, TACC3, KIF23, MCFD2, DYNLT1, CARHSP1, RAB1A, MCAM, LPAR1, SKA1, OCIAD1, BPTF, FBLIM1, WSB1, DIAPH3, MT-ND4L, KIF22, ASPM, PTP4A2, HSPB2, CCN2, TM2D2, NPNT, NUDT21, RTN4, CAV2, FH, TRAM2, MATR3, CCNE2, TK1, UCP2, FABP5, SLC38A2, MYL11, HINT2, TUBA1C, USP22, SNRNP25, TCEAL3, TACC2, RAPSN, ENAH, FGD4, TAGLN2, BAZ1B, ANKRD28, HMGN2, MYF5, SREK1, UNC45B, FAM120A, TMX1, ASAP2, CYB5R1, COA4, UGDH, SETD7, HLA-C, MYL1, TNNC1, IGF2, HSP90AB1, PPP2R5C, TGOLN2, ARPC3, RAD51AP1, CTSC, RPN2, RTN3, TRAPPC4, YIF1A, MYH8, CHCHD7, MRPL14, HNRNPDL, TPM2, MARCKSL1, PDLIM7, GOLGA2, SLC25A5, CAVIN4, SDHB, TKT, CD59, C12orf75, RNASEH2B, UBE2E1, RBFOX2, OSTF1, ATP5IF1, PPIA, SNRPB, SHD, PSMC3, ACTR2, TNNT1, TOPBP1, CYLD, MGME1, DDX21, RDX, CDK2, IKBIP, TMEM47, DR1, FST, TMPO, ANTXR2, NSMCE1, IDH2, PHF19, CHCHD10, PHLDA2, SYTL2, POLR2L, MLF2, RBM25, TNNI1, RPA3, SERF2, CDCA2, AKAP9, CTNNB1, FERMT2, PAPOLA, STAU2, GADD45B, NEB, GALNT1, ANKS1A, CTSD, NDUFA6, EXOSC9, MACF1, ACADVL, RNH1, CDC5L, CLIC1, PYGL, RRAGA, ARLN, CAP1, ROMO1, NOP56, PHAX, SCD, NUCB2, NCAPH, PRSS23, RPS26, IGFBP4, RRM1, ITGA6, NEK2, RACGAP1, BUB1, RPL7, MYH3, GTF3A, RPS28, WWTR1, TGFBR2, AREG, NUF2, TPRKB, WEE1, NDUFB1, MCMBP, ID3, CORO6, HSPB1, DMPK, ITGA10, TMEM33, CORO7, UROD, ATP6V1F, SRSF2, DPM3, CDK1, NDUFB10, KPNB1, FAM111B, DYNLL1, AHNAK2, RPS14, MYL9, S100A11, PTPN14, MAMDC2, JUNB, BCAT1, GSN, UBE2T, GLG1, BAG2, DUSP23, AP2S1, SEC61B, SFPQ, ANKRD1, SLC29A1, CENPN, FPGS, RPAIN, PTTG1, LDHA, CCDC80, MGST1, SWAP70, SELENOM, HNRNPA2B1, ACSL4, USP13, RPL28, NUDT14, CALM1, SMS, DHFR, CEBPD, STARD13, CDKN1C, SERP1, MDK, ARL4D, TEX30, CEP78, MAT2A, KCNK6, CMTM6, HDAC2, PCLAF, ARPC1B, SLBP, RBMX, FARSB, ADIRF, ATP1A1, MAGED2, CYBA, HNRNPA1, NES, MCM4, ECT2, UBC, MRPL17, SELENOT, DPP7, IDI1, RCN3, ACTN2, TOP1, ITGB1BP2, ARHGAP11A, IGF2R, SIL1, UBE2H, RALA, PDLIM4, PSME1, PNN, STAU1, ZWINT, CDC50A, TROAP, FAM50A, ESYT1, NASP, ARHGDIB, COX7A2L, CCNG2, ITSN1, KNSTRN, SYNPO2, NECAB3, RABGGTB, HNRNPA3, HES1, SCO1, C1orf105, CYRIA, ADAMTS1, RPL38, RAB40B, ANK1, CAPN2, SNX18, PRR11, MALSU1, CHD3, INSIG1, TMED9, FADS3, MYBL1, SH3BGR, LEPROT, TSPAN3, PLP2, PRAF2, LYAR, HSPA5, GYS1, COPS6, CIB1, KIF14, CXCL5, KPNA4, ACIN1, LMNB2, SRP14, STOM, PPA1, GTSE1, CDC37L1, ZBTB43, TIMM13, ZNHIT1, IGFBP6, DDAH2, FYTTD1, TENM3, RAD23A, ARL6IP1, GTF2H5, CKAP4, RPL21, HEXB, CLINT1, TRIOBP, DDX17, TERF2IP, ISG15, GADD45G, SSR1, KDELR2, FEN1, HHIP, ERLEC1, NOP58, RPL29, HNRNPR, PARP1, NID1, SPART, SHCBP1, ARHGDIA, MAP3K7CL, MBNL1, S100A10, HAGH, RAD23B, MRPL13, TNNT3, TPM4, FITM1, STK17B, PLIN3, MRPL15, ACTC1, CTNNA1, AK1, KLF10, SMYD1, AKR1C2, GRSF1, MT1X, MYO10, GEMIN6, UQCC2, ACYP1, YEATS4, UFM1, SOD1, KREMEN2, TUT4, JAM3, FRMD6, DLGAP5, PGP, TMSB10, UHRF1, PSMD8, BNIP3, ZYX, PLAU, VMA21, TMEM171, EFEMP2, CKM, ASB5, UBE3A, ANXA2, ALDH3A2, CPM, MT-ND2, FANCI, MSRB3, FKBP3, APLP2, ENDOD1, HMGB3, RPS25, RANBP1, MCM6, UBALD2, DCN, GPSM2, CASQ2, POLE3, FHOD3, LAMC1, PON2, ESCO2, SORT1, MZT1, MOB1B, BUB3, YBX1, CCDC88A, CBX1, CISD3, ENO3, LDLRAD3, RECQL, DCBLD2, EIF4B, MEF2C, PXDN, IFI6, MOB1A, CCP110, QSOX1, ZEB1, EMP2, RPL13A, CAMLG, PDCD10, UTP11, RPL4, FN1, BOLA3, TRIM38, OAZ1, EMC10, PXN, ANPEP, COX6A2, RGS4, PHF20, S100A16, RPS21, VDAC1, RAN, SGCD, MYL5, TYMS, UBA52, SHC1, DNAJB11, CENPW, SLC20A1, TAX1BP1, CD63, GDI2, SIRT2, RRM2, SPATS2L, MME, NKTR, SERINC1, BACE2, H2AZ2, SYNPO2L, SOX11, KANK1, RC3H2, RIF1, COX17, UBE2C, USO1, UACA, NCAPG, PSMB3, PRIM1, PLOD2, OSTC, ABL2, SPCS1, SNX6, ILF3, TIMP1, PEA15, YWHAG, CIRBP, PROCR, MCM3, CENPM, EIF6, GHITM, MLEC, LACTB2, ADAM10, TSPO, MEST, FILIP1, CLEC14A, DDX42, RPA2, FOXC2, ATP5PD, GMPR, LSM6, CDV3, VASN, HES6, MRAS, HSBP1, CACNG1, ALDOA, EEF1E1, IER2, MSTN, WNT5A, CAV3, NCAPG2, HELLS, ECH1, CKAP2, DDX27, THBS1, TUBA1A, PCDH9, RPS4X, VKORC1, APRT, RBBP7, RPSA, TM4SF1, MAP3K7, COPS2, ARL6IP5, BEX1, CHD4, IDS, EXOG, FKBP1A, CHURC1, RASSF4, CKS1B, ODC1, ATOX1, PBK, CCBE1, EIF1AX, KIF1B, LIG1, S100A2, TXNDC15, SLC3A2, RHOA, AKR1C3, TRA2B, DUT, MDH1, RFC4, TAMALIN, ACSL3, TSPAN4, SRI, EEF2, NDUFS5, PLPP1, ID2, ZFAND6, GSTK1, CCDC9B, TXLNB, LEPR, MGLL, CCND2, HTRA1, HELZ, PRDX4, RPLP2, ATP1B3, TCEAL4, DLGAP4, FAM177A1, KDELR1, NDUFAF2, EIF2B3, TNIP1, LARS1, AOPEP, LUC7L3, CYB5B, CDC42EP3, ARMCX3, MT1E, ACTA2, HP1BP3, RTL8C, ARHGEF6, FBXO32, MYF6, RFC2, ZRANB2, ASS1, ARL6IP6, MRTO4, NUP37, NRP1, KLF2, PDGFC, CDC42, TUBB2A, MFAP5, NAA15, RPL18A, NUP62, CCT6A, MSH2, LGALS3, HSPA8, LY6K, LRR1, ANP32B, EXOSC8, PSME4, H4C3, SUPT16H, CCAR1, ADAMTS5, POLD3, ARFGAP3, NGFR, ASB8, MARCKS, ARPC2, SAR1A, PLXNA1, SMC3, S100A4, PRRC2C, ASB1, HNRNPF, G3BP2, HNRNPH1, HMMR, TMEM35A, MKI67, RAB8A, PALS1, KLF5, MT-ND1, CCDC14, RPL19, FHL1, RSU1, IGFBP3, MCM7, DMD, CMC2, GAPDH, MXD4, PAM, SELENOW, SRM, MRPL24, DBN1, PSMD14, TACC1, VRK1, NDUFV3, PBXIP1, HEY1, EIF2B2, ANXA5, IFITM2, MYH9, CSRP2, REXO2, TSLIG3A, RPL27, FSTL1, FKBP5, CAPZA1, MIF, RNASEH2A, ZNF207, DNAJC15, SH3GLB1, PSMG1, SNAI2, SMC1A, SYNE2, PTGDS, EIF4G3, CFH, RASA1, ZFP36L2, SMCHD1, SNRPD1, LIMCH1, C6orf62, DEGS1, PSMC3IP, S1PR3, GPM6B, IFT25, LSM8, STAM, RPL22L1, SPG21, SEC13, NOP10, GABARAPL2, MYADM, HSPB8, GLS, STC2, COL1A1, OST4, XRCC5, SVIP, DSN1, TIMM8B, PPP1R14B, GAS6, COMMD4, ZNF106, ABI3BP, ASPH, CASP3, C1GALT1, GPN3, GLIPR1, KPNA2, EIF1AY, MLPH, OSGIN2, HNRNPM, ELOB, PRDX5, PDIA3, GRAMD2B, SRSF10, DHX36, PPIB, ANP32E, CALM2, H2AJ, NFATC2IP, DYRK1A, GMNN, DENR, PYGB, PPP1R12A, TRIM8, TTLL7, ATAD2, VPS29, FYN, TTC3, LMNB1, NBDY, MYOM3, ARID5B, EIF4A2, SEMA3C, SRSF7, TFDP1, TGFBI, SLN, HERC4, PURB, EHBP1L1, XIRP2, TNS1, TMEM59, IFTAP, CLMP, SGCA, BIRC2, DYNLRB1, ALDH1A1, CLDN11, PSAP, PRDX1, MFGE8, LARP6, C1GALT1C1, SERPINE1, SETD3, MT1A, MLLT11, GADD45A, BUB1B, CLPTM1L, HJURP, SEC22B, MYOG, ACOT7, LRRC47, TM9SF3, IGFBP7, FOSL1, CAST, MYH10, SYNGR2, FTH1, TEAD1, CYP2J2, ALPK3, STK17A, CCNL2, RPL34, DOK7, TBCB, SCARB2, NDUFA1, SERINC3, DEPDC1, PAK2, ZWILCH, HLA-A, CTSB, KHDRBS1, EPB41L2, NUCKS1, HMGB1, SP100, RPL8, NSFL1C, SSPN, UQCR11, PHPT1, NPR3, MYL6, LAMA4, SKA2, MTURN, AK5, CCDC18, TRIM59, AURKB, HSPG2, SAT1, SEC31A, TIMELESS, APP, LIMA1, HNRNPA0, CEP55, PTX3, CALU, CFL2, RPA1, ANTXR1, H1-10, NMT2, ABLIM1, CTSL, MT-CO3, PCM1, TPM3, TPR, RAD21, TRMT6, NME3, MT-CYB, NID2, RNF41, BRD3, DCTN3, ANXA1, ID1, HEBP2, DCLK1, SVIL, PPP1R15A, FUS, RER1, RBBP8, PPP1R14A, CTDSPL2, HACD3, NDUFS2, TOP2A, CYB5R3, PTGES3, PRDX6, ZC3H13, TMEM259, SRPK1, CELF1, COX7A1, CCNB2, PA2G4, ARPC5L, SNRPG, PHF20L1, ATG12, MELK, ARF4, CAVIN2, FSTL3, GSTO1, RBFOX1, VAMP5, WDR26, EMC7, TAF1D, SRSF3, CDK4, IL32, TPX2, MRPS15, PARP2, HNRNPD, PTTG1IP, MAP1LC3B, RPS15, NIFK, SMPX, NCAPD2, SPAG9, CCN1, BNIP3L, SRP72, CDC25B, REEP5, CMPK1, PIMREG, ZFP36L1, SUGP2, CDK6, RWDD1, GLRX, SERINC2, ALCAM, RCN1, CENPH, TNNI2, CACNB1, EPDR1, ANKRD12, KRT7, TRIP13, USP1, CALM3, PHLDA1, DCAF6, SAP30, SNAP23, BRIX1, MAP7D1, USP14, PTPN12, YTHDC1, RARRES2, EMC1, ACBD3, CTTN, MPRIP, MRPL52, SMARCA5, LBR, DDX46, ADGRG1, TMEM158, LEP, DAD1, MT-ND3, MCL1, LAMA2, TMEM38B, KCTD12, AKAP12, SRSF11, ARGLU1, AURKA, ACTG1, MAP4K4, PSMC6, EMP1, ACTL6A, GRB2, ERGIC1, B3GALT2, NR2F2, HMGA1, NPTX2, ATP8B1, HACD1, DDX5, CCNI, CCDC141, ROCK1, DAPK3, NREP, ARHGAP24, HIPK3, CTSH, PDIA6, RPL10, XRCC4, MAPK1IP1L, COL1A2, RPS5, TFPI2, HSP90B1, PHGDH, LAMB1, LOXL1, PDLIM5, PABPC1, AHNAK, COX6A1, HSPB3, ADM, RPN1, AOX1, HDGF, CDH15, CRIP2, KIF11, RSRC2, SLC25A1, CRLS1, KIF4A, TMEM50B, AGL, OTUD1, RRP7A, SLC44A1, ELAVL2, RPS13, MLLT3, ATAD1, GNG12, HRC, MRPL18, WDR76, MYL4, PAIP2, JAK1, COPS8, PAICS, RPF2, RBBP4, MT-ND6, S100A6, C5orf24, UBE2D3, CAP2, ZMAT3, FGF2, PTOV1, CLSTN2, FOLR1, ATP5MK, TMEM97, PLPP3, ETF1, CCDC59, MANF, CDC20, CISD1, LRP10, TUBB6, LMO4, SPON2, TNFAIP2, SLK, DMBT1, ELK3, LAMTOR5, CAVIN3, THRAP3, FGF7, ASAP1, XPO1, CNN3, KIF5B, HAUS1, RPL15, LMO7, ACTB, TXN, CDCA8, IFITM3, ASAH1, COL6A3, SHISA2, QKI, KIF2C, COL8A1, GOLGA8B, EPS8, TIMP3, CTNNAL1, USP53, POP7, ANLN, MAPRE3, SDCBP, HEYL, RABAC1, GREM1, DRAP1, GTPBP4, DKK1, SH3BGRL3, CHPT1, COL6A1, MT-ATP6, SYAP1, RPS27, SMC2, TNFRSF12A, CBR1, DPP4, NEXN, MPG, TUBB, GNPNAT1, RAPGEF1, MAP1B, APOBEC2, ATP6V0E1, DIPK2A, LSM5, RPS27A, IQGAP1, GTF3C6, GOLIM4, ARHGAP22, GNG11, LSM3, TIMP2, JAM2, KLHL5, ILF2, LPCAT4, BLCAP, DSEL, CLTB, FBXO5, FAM111A, TFPI, MYL12A, PEG10, KIAA0319L, CDCA3, WSB2, CCNDBP1, CDKN3, GLTP, CITED2, LBH, SEC14L1, HNRNPU, LGALS1, NAA20, YME1L1, SMC4, PTMA, DUSP1, AK2, NOLC1, PTBP1, LRRFIP2, GOLGA4, RFC1, DLL1, TCEAL9, F13A1, MMP24OS, CLTA, LTBP1, LDB3, KLHDC2, CKLF, H3-3B, CHMP4B, CCDC86, CENPE, HDLBP, CCT5, CMIP, CACNA2D1, SORBS2, TUBB4B, MSH6, MT-CO2, EGR1, MYO1B, SMIM14, NCAM1, PARVA, FLNC, MTHFD2, ADK, UBE2W, RPL32, CARS1, TTN, COL5A2, CD82, RPL39L, MYL6B, COPB2, OAT, SCAF11, SRGN, CCNA2, STAMBPL1, INPPL1, GGH, PHIP, PFKP, TOMM7, YWHAZ, WDR5, SRP9, CKS2, RUNX1, RIOK3, ITGA7, HMGN1, TFAM, MPI, THY1, TPM1, SNRPD2, FOS, MCM2, EBPL, PRPF4, CYC1, DSTN, PNISR, PCGF5, LMNA, TLN1, SLC16A3, SNRPN, DCTPP1, STAC3, CCND1, PDCD5, PCNA, CALD1, MT-ND4, ITGB1, SRSF9, FEZ2, CAPZB, KLF6, ARPP21, MYOD1, PDCD6, GINS2, ADARB1, COL16A1, TNNC2, CNIH4, ARHGAP18, MAD2L1, KANK2, ECHS1, PSMD10, UBE2N, CDC6, ARHGEF28, FNDC5, POSTN, DNAJB4, RRBP1, ITGB6, RYR1, BEX3, FHL2, NCEH1, BZW1, SDF2L1, TMED2, MYBPH, OPTN, TSPAN5, TIMM10, TRIM55, EIF5A, PLAUR, MYMK, FAM162A, RPS4Y1, OLFML2B, RBM24, SCP2, CMYA5, COBL, RBM17, CELF2, STC1, NDUFAB1, MRPL36, FXYD5, MAP1A, PRC1, BID, GLO1, TCF4, PPM1G, TALDO1, EGLN3, CHRNB1, FXR1, NFIB, APMAP, DYNC1LI2, ALYREF, SLC20A2, HAT1, NAP1L4, SGCG, CD9, BTG3, DEK, CDCA4, CENPA, TMSB15A, HLA-E, CCNY, KIF20A, ERCC1, MYPN, TIPIN, BCAP29, WLS, HLA-B, STMN1, PRKDC, CKAP5, SAE1, BIRC5, DAG1, REEP1, ITM2C, MRLN, MYH7, IPO5, CENPU, METTL9, TNPO1, CHEK1, CBX5, BRI3, MIS18BP1, CARD19, UAP1, KIF20B, VASH2, MTPN, PRR13, AURKAIP1, UCHL1, COX6B1, TMSB4X, TBC1D1, CAV1, TMEM123, RPL14, KLHL41, CRTAP, ANAPC5, PRKAG3, STK25, FTL, PPME1, ADAM9, UBE2G2, PIBF1, HDIP1, CLIC4, PDLIM3, STRN3, ORMDL1, ATP1B1, NANS, SKIC3, BTG1, NABP1, MYOZ2, TMOD3, CAMK2N1, ANXA11, GLRX3, AXL, MT-CO1, SNX3, RPLP0, NR2F1, ANKRD10, SSRP1, RAB14, FAU, ENG, YBX3, TSC22D3, PALLD, VMP1

Column: 41467_2019_13650_MOESM4_ESM.xlsx-SuppFig_7a_All_markers_PAX7pos-Unnamed_6
Caption: Supplementary Data 2
Genes (707): NIBAN2, HINT1, TRIM56, UQCR11, AMD1, MGST1, ATP5MF, CALD1, RBX1, CHCHD2, CCNB1, ELN, ALCAM, ELL2, RPS27, FTH1, LSP1, RPS2, MAP4K4, MYL12A, BCAP31, PTMS, CSTB, PSMB7, PSMA3, SERPINE1, SMARCA5, NBDY, GMNN, CCN2, ATP5F1D, GSTK1, AKR1B1, CBR1, SRM, VGLL3, HTRA1, CSDE1, SEMA3C, RFTN1, SEC61B, SSR4, UQCRH, MAGOHB, KANK2, UBE2T, SORT1, SMC4, ITGB5, RIOK3, ANLN, ADAMTS5, CLEC11A, RPL38, CCN1, PTGES3, IRF2BP2, BHLHE40, DNAJC9, FEZ2, MARCKSL1, RPS14, CAPG, SLC16A3, PLIN3, SMIM3, RPL4, NME1, STMP1, MRPL17, ATP5PF, AHNAK, CBX1, CCND2, RPSA, MCL1, ATP5ME, PSMD14, DECR1, VAMP5, ANP32E, HNRNPF, MYO1C, FUBP1, CBX5, MATR3, CDK4, DST, SLC20A1, RTRAF, SGCA, SKP1, DDX3X, IRS2, SNX6, DAB2, APRT, ENY2, ABL2, NNMT, PSMD12, UBE2C, CENPU, SH3BGRL3, OLFML3, LMO3, PXN, BTG2, RAN, CELF2, HLA-C, CENPH, EGR1, SSB, COL6A2, RRM2, MACF1, PGK1, SRSF7, NPM1, PLOD1, NFE2L1, IER2, TMEM123, HSPB1, NFKBIA, RPS7, CHD3, BUD23, CAMK2N1, B2M, HSPB3, SUMF2, IFITM2, NUSAP1, GLUL, FSTL1, NEDD8, MT-ND4, HAS1, MYL12B, UGP2, CDH15, DCBLD2, PSMA4, ARPC3, COMT, EIF2S2, H2AX, PSMD8, NDUFAF3, COL3A1, ITGA7, SERPINF1, DAD1, ANPEP, VCAN, LGALS3, TXNDC17, MT1E, DBI, BID, PLEKHA6, HDDC2, ATP5F1C, RPL21, RHOBTB3, PLEC, EIF1AX, NUTF2, CNN2, NFIC, TM4SF1, HNRNPM, RTL8C, TAGLN, GADD45B, MMP14, S100A16, PLEKHO1, TMSB15A, RPL30, NPC2, YIF1A, HNRNPR, ERH, LSM5, STC2, S100A13, ALPL, FOSB, CCDC85B, TNNT1, MYO10, CENPW, ANXA2, ATP6V0E1, RRM1, PDIA6, CST6, NQO1, TMED9, RPL28, ZEB2, S100A11, BTG1, OPTN, ZFP36, ID1, HNRNPA3, TGFBI, CNN3, CD164, DIPK2A, IDI1, TNNI1, MT-ND2, TMPO, TTN, CCT5, P4HA2, FUOM, MFAP5, CITED2, HMGA1, CEBPB, KLHL41, NDUFA8, RPL15, BSG, MXRA8, PCBP1, ARHGAP18, ADAM10, SERPINH1, EID1, LASP1, REXO2, OCIAD1, CDC25B, MMP24OS, IGFBP3, PRDX1, SPATS2L, CYB5R1, KLF6, H4C3, NDUFB1, HSP90AB1, ZNF880, GNG5, CTNNAL1, SYTL2, MDH2, WSB1, CAP2, DYNLT1, ITGA10, COL6A3, EEF2, RPS29, UGCG, RPS27L, OSTC, TCEA3, RPL36A, HNRNPDL, STRAP, GSN, GSTP1, PEG10, ADARB1, DNAJB4, MFGE8, FN1, FTL, ARPC2, HDAC2, PSAP, TWIST1, WEE1, SYNPO2, CD63, CORO6, PPP1R15A, ANKRD1, ABRACL, SPARC, RPL7, CTSL, COX11, ASB5, NDUFA12, SERTAD2, TPM3, PABPC4, NPEPPS, SRSF3, UCHL1, COL1A2, SAV1, PHB1, ATP6V1G1, DKK1, RPS5, PHLDA1, SF3B6, IGFBP7, RRBP1, KTN1, NCAM1, PCNA, H2AZ1, GLIPR1, GRN, CTHRC1, LUC7L3, TLE5, CTSA, FKBP5, CAVIN2, HNRNPA2B1, UBE2N, ENO3, FLNC, PGD, RPS28, RPL11, ERRFI1, MORF4L2, TSC22D3, ELOB, LACTB, KIF23, TRIM8, RPL8, TIMP1, RND3, RPL7A, RPS18, CD59, FBLN1, PFN1, RBPJ, CRYAB, EBNA1BP2, KHDRBS1, PABPC1, ROMO1, TRIM28, IFITM3, ATP5MC3, AK5, NUPR1, ARF4, TCF12, TPT1, PCDH9, BRK1, SELENOW, NDUFC2, TPI1, LOX, SUB1, HNRNPD, NDUFA13, LMAN1, SRGN, DUSP1, HOXB7, MT-ND5, MYF5, SACS, MT-ND4L, NT5E, RPL10, CCND1, CHRNA1, HSPE1, RANBP1, MT2A, LTBP2, NASP, LRPAP1, KLF9, LIMA1, DCN, DAG1, RB1CC1, PARK7, ANKRD11, CUTA, TAGLN2, PGF, TMEM230, RPS23, GREM1, NDUFA3, TPRKB, FLNA, TBCB, ANXA1, DYNLL1, FOS, MAP1B, MRC2, GSTM3, IER3, ANKRD12, SRA1, GRAMD2B, RPL32, MTHFD2, MDH1, TIMM10, CTSC, RABAC1, NANS, MME, GNAI2, PLOD2, TYMS, MZT2B, DUT, RPL19, SNRPD3, COXFA4, STMN1, CAP1, ITGA3, RPS26, RCN3, ODC1, RPL39, PHLDA3, SNRNP70, RAD21, ID3, TXN, DES, CDKN1A, BACE2, LAMTOR5, PHPT1, SRRM2, COL5A2, CTSD, NAP1L1, COL1A1, PURB, CCNL1, IGFBP6, RPL18A, NOP10, ZFP36L1, IL6ST, SSR3, VAMP8, PPIB, TLN1, NFE2L2, FGFR4, POLR2L, ALDH1A1, S100A10, NPTX2, RPL3, TNNT2, MARCKS, NREP, MYDGF, CCDC80, CRIM1, TNFRSF12A, MT1X, BRI3, MYBPH, CCT2, HMGB2, TIMP2, TMA7, LSM3, FOXO3, C12orf75, IGF2, OXTR, CLIC1, MEF2C, CCBE1, PPIA, COA4, RHOC, POLE4, SRP9, DRAP1, MKI67, TMEM147, PDGFA, THBS1, EXOSC8, ARPC1B, GPX4, RPL12, NDUFS5, CHURC1, PTGDS, PPDPF, ADIRF, COX6A1, BOD1L1, USP1, CD151, OSTF1, LAMA2, FKBP3, LRP1, RNF7, CCT6A, MCFD2, HNRNPH1, PTTG1IP, CDKN2A, MYADM, MRPL13, JUNB, HMGN1, ZYX, TUBA1B, GUK1, AKAP12, PLAUR, ATP6V1D, ACTN4, CALM2, HAT1, IFI6, ETFA, BCAP29, TMEM167A, HSPG2, PSMC3, PRDX6, KPNB1, RACK1, SBDS, HNRNPH3, LDHB, SERINC1, S100A2, RPL41, CD81, CSRP2, SLC25A5, COL11A1, SRSF2, SPCS1, ASAP1, SNRPF, HEYL, CLDN5, MSMO1, SERF2, PON2, ACTL6A, SNRPC, PPA1, CKB, GAS6, ACTC1, CAV1, HNRNPC, TMSB4X, MMP2, MYOF, ALDOA, HIF1A, OST4, MICOS10, TK1, TUBB2A, PXDN, BAX, NOP53, TXNL4A, HSPA5, CD99, GTF2A2, GAPDH, LRRC17, APP, TGFBR2, AREG, FDFT1, ZFAND5, RPL6, ARHGAP22, ANKRD10, SERPINE2, TFPI, LDHA, CAV2, ANP32A, ZMAT3, CYBRD1, EIF3I, RARRES2, TCEAL8, PNISR, TRAPPC1, SNRPD2, ITGBL1, EMP3, MIDN, ARHGDIA, PRDX4, H2AZ2, VIM, STOML2, MAD2L1, AGPAT5, LYPD6B, UBB, SHISA2, FAM3C, CTSB, SAT1, ATP5MC1, RPL36, ADD3, BEST1, RPL35, TIMP3, MRPL36, GOLGA4, SKA2, DDX5, NES, LGALS1, GLRX, PCLAF, ZEB1, COPS6, CSNK1E, HMGB1, PDZD11, EMC4, IFI16, AKAP13, RPLP0, ILF2, MT-CYB, VMP1, SULF1, TCF25, NDUFB8, SEC13, PAICS, PBXIP1, THY1, BTF3, EIF3A, PTX3, MT-ND1, UQCR10, SELENOM, ITGA6, EFEMP2, DKK3, PLAU, NICOL1, ATP6V1F, NEXN, MT-CO3, CYCS, MT-ATP6, BCAT1, XRCC5, HMOX1, RPS10, HES1, NHP2, DDB1, TPM2, TSPO, OAZ1, BCL7C, CDH13, P4HA1, IRX3, RPS4Y1, GPC1, KLF10, SDHB, CST3, SQSTM1, BRD3, SOD1, NR4A1, PRNP, LAMP1, BANF1, AP2S1, OCIAD2, RPS6KA2, PTMA, SUMO2, NDUFB6
